Source: Rummagene, which extracts columns of genes from supplementary tables. Genes are given as human symbols even where the study used another organism, and not in the table's order.

Genes (689): A2M, AAR2, ACACA, ACLY, ACTL6A, ACVRL1, ADAM15, ADCK2, ADK, ADNP, AGAP2, AKAP8, AKAP8L, AKT1, ALDH16A1, ALYREF, AMFR, ANAPC2, ANAPC4, ANAPC5, ANK1, ANKHD1, ANKRD6, AP1AR, AP1M1, AP3B1, APBA1, APC, APC2, ARCN1, ARFGEF1, ARHGDIB, ARID1A, ARID1B, ARID2, ARID3A, ARK2C, ARVCF, ASCL2, ASF1A, ASH2L, ASPM, ATF7IP, ATP2A2, ATXN7, AURKB, AXIN1, AXIN2, AXL, BACE2, BAG4, BAG6, BAIAP2, BCL6, BCL6B, BCL9, BCL9L, BCR, BIRC2, BIRC3, BMP5, BMPER, BMPR2, BOP1, BORA, BRCA1, BRD7, BRINP3, BRIX1, BTG3, BTRC, C1D, CABLES1, CACNA1A, CAPN1, CARF, CARM1, CASP1, CASP8, CAV3, CBY1, CCNB1, CCNE1, CCNL1, CCT6B, CCT7, CD247, CD5, CDC25A, CDC37, CDC42, CDC42BPB, CDC42EP2, CDC45, CDC6, CDC73, CDK11B, CDK19, CDK5, CDK5R1, CDKN1A, CDKN2A, CDKN3, CDT1, CDX2, CDYL, CEBPD, CEBPE, CES3, CHAF1B, CHD1, CHD4, CHD8, CHMP1A, CHRNA4, CHUK, CLASRP, CNOT1, CNOT7, CNTN1, CNTNAP3, COL11A2, COPA, COPB1, COPB2, COPG1, COPZ1, CORO2A, CPAP, CPN1, CREBBP, CSK, CSNK1A1, CSNK1D, CSNK1E, CSNK2A2, CSRP2, CSTF1, CTBP1, CTBP2, CTDP1, CTNNA1, CTNNB1, CTNNBIP1, CTR9, CTSE, CUEDC2, CUL1, CUL3, CXXC5, CYC1, DAAM1, DCD, DDR2, DDX19B, DDX27, DDX39A, DDX54, DERL1, DES, DFFB, DHH, DIXDC1, DLX1, DNMBP, DNMT1, DSC2, DTNB, DVL2, DYNLT1, E2F3, E4F1, EAPP, EBNA1BP2, EDC3, EDN3, EED, EEF1A2, EFEMP2, EGR1, EHD2, EIF1AD, EIF1B, EIF2AK2, EIF3A, EIF3L, EIF3M, EIF4A3, EIF4E, ELF1, EML4, EMX2, EN2, EP300, EP400, EPB41L3, EPC1, EPHA4, EPOR, ESR1, ETF1, ETHE1, EXO1, EXOSC10, EXOSC6, EXOSC9, EZH2, F11, F2RL1, FAF2, FARP2, FBL, FBXL12, FBXO16, FBXO17, FBXO33, FBXO4, FBXW11, FEN1, FER, FGFR1, FOS, FOXA1, FOXA2, FOXO4, FOXP1, FTSJ3, FZD5, G3BP2, GAB1, GANC, GART, GAS1, GCK, GDI1, GGA1, GJA5, GKAP1, GNE, GNL3L, GNS, GOT1, GPBP1, GPI, GRK2, GRK5, GRK6, GRM1, GSC, GSK3A, GSK3B, GTF2A1, GTF2A2, GTPBP4, H2AC1, H3-4, H4C3, HBP1, HCCS, HCFC1, HDAC1, HDAC2, HDAC3, HDAC8, HDAC9, HELZ2, HES1, HEYL, HGS, HIPK2, HMG20A, HMGB3, HMGN1, HMGN2, HNF1A, HNF1B, HNRNPA1, HNRNPC, HNRNPCL1, HNRNPUL1, HOXB3, HPRT1, HSF4, HSP90AB1, HSPA4, HSPA5, HSPA9, HSPD1, HTRA1, ICA1, ICMT, IKZF1, IKZF4, IL2RG, IL3RA, IL4I1, IL9R, INO80, INTS1, INVS, ITPR1, ITPR3, JAK1, JAK2, JOSD2, JPH3, KAT2A, KAT5, KDM1A, KIAA0319, KIF15, KLF1, KLHL12, KMT2A, KPNA3, KRAS, KRT1, KRT222, LDLR, LEF1, LEO1, LEPR, LGALS1, LRIF1, LRRC40, M6PR, MAG, MAGOH, MAGOHB, MAP1LC3A, MAP3K10, MAP3K7, MAP3K8, MAPK13, MARK4, MAX, MCM3AP, MCM8, MDH1, MDN1, MECP2, MED15, MED21, MED28, MED6, MED8, MEPCE, METAP2, MIF4GD, MKNK1, MKNK2, MLLT6, MRPL17, MTMR2, MVD, MYC, MYLK, MYO10, N4BP2, NAE1, NCF2, NDEL1, NEDD8, NEFL, NEK6, NEURL2, NF2, NFRKB, NGEF, NHERF1, NIN, NIP7, NKD1, NKIRAS1, NKX3-1, NLK, NOL3, NOL8, NONO, NOS1, NPLOC4, NR2C2, NR4A1, NRAS, NUCB1, NUCB2, NUDT21, NUP153, NUP50, NUP54, NXF2B, OGN, OLIG1, OSBPL5, OSMR, OTUB1, OTUD6B, OXA1L, P2RX5, P2RY2, PABPC1, PAEP, PAF1, PAG1, PAIP2, PARS2, PAX3, PAX7, PBRM1, PCDH1, PDZRN3, PELO, PES1, PEX2, PFDN2, PFKFB2, PFKL, PHACTR2, PHB1, PHF5A, PHF8, PIAS1, PIK3C3, PIKFYVE, PIM1, PIN4, PITX2, PKM, PKP2, PLCG1, PLEKHA8, PLEKHB1, PLEKHJ1, PLK1, PLOD3, PMPCA, PNN, PNPT1, POLI, POLR2D, POLR2E, POLR2G, POLR2H, POLR2K, POLR2L, POU2F1, POU3F3, PPIB, PPP1CC, PPP1R15A, PRDM4, PRG2, PRNP, PROX1, PRPF3, PRPF6, PRPF8, PRTFDC1, PSEN1, PSMA4, PSMB10, PSMB7, PSMD12, PSME3, PTPA, PYCARD, PYCR2, PYGM, PYGO1, PYGO2, RAB10, RAB1B, RABL6, RACK1, RAD17, RAD54B, RAD54L, RARA, RB1, RBBP5, RBL1, RBX1, RCL1, RCOR1, REST, RFC3, RGS16, RHOA, RHOBTB3, RHOG, RIF1, RIPK3, RLBP1, RMP64, RNF2, RNF5, RNF7, RORA, RPAP3, RPF1, RPH3A, RPL12, RPL7, RPL7L1, RPN1, RPP38, RPS17, RPS3, RPS6KA1, RPS6KA2, RPS6KA6, RPS6KB1, RRP9, RTF1, RTKN, RUNX2, RUVBL1, RUVBL2, S100A1, SAE1, SART1, SASH1, SCD5, SCRIB, SEC23A, SERBP1, SERTAD3, SETD7, SH2B1, SH2B3, SH3GL1, SH3KBP1, SIAH1, SKIC8, SKIL, SKP1, SLC71A2, SMAD3, SMAD4, SMARCA1, SMARCA2, SMARCA4, SMARCA5, SMARCB1, SMARCC1, SMARCC2, SMARCD1, SMARCD2, SMARCD3, SMO, SNCB, SNRNP200, SNRPN, SNX1, SNX9, SOCS3, SOD1, SORT1, SOX1, SOX17, SPARCL1, SPRED1, SPRED2, SPRY2, SQSTM1, SRC, SRGAP1, SRSF3, SSR1, SSU72, STAT1, STAT3, STAT5A, STK11, STK16, STRAP, STX10, STX5, STX7, SULT1E1, SUN2, SUSD1, SUSD2, SYT1, TAB1, TAF1A, TAF1L, TAF5L, TAF6, TANK, TAPBP, TBL1X, TBPL1, TCAF1, TCF3, TCF4, TCF7, TCF7L1, TCF7L2, TCOF1, TEAD1, TESC, TESK1, TFE3, TFPI2, TGFB3, TGFBR1, TGIF1, TIAM1, TIMP2, TLE1, TLE2, TLE3, TLE5, TLK2, TLR1, TMEM165, TNFRSF10B, TNFRSF10D, TNFSF14, TNIP2, TNR, TOP2A, TRAK1, TRIM27, TRIM28, TRIM33, TRIM6, TRIP10, TRIP12, TRIP4, TRRAP, TSC1, TSKU, TSPAN15, TSR1, TTC27, TUBG1, TXNRD1, UBALD1, UBE2E3, UBE2I, UBE2R2, UBE2S, UBE2V1, UBE2Z, UBL5, UBR4, UBR5, UCHL3, UFSP2, UQCR11, USP13, USP14, USP20, USP47, USP53, UTP18, VAC14, VAPA, VAV1, VAV2, VAV3, VEPH1, VPS37A, VTI1A, WASHC3, WDR5, WDR82, WEE1, WHR1, WIPF2, XBP1, XIAP, XPO6, YJU2, YTHDF2, YWHAH, YY1, ZBTB2, ZEB2, ZFP36, ZFPM1, ZMYM3, ZNF382, ZNF593, ZNF655, ZRANB1, ZYX
Column: 12943_2015_475_MOESM10_ESM.xls-Sheet1-Name

Paper: PMC4672529
